Paper: PMC6175939
Gene lists read by software from the paper's tables and supplementary files (Rummagene). Names were converted to human gene symbols, whatever the organism studied; row order is not kept.

Column: 41467_2018_6566_MOESM9_ESM.xlsx-Sheet1-Gene
Caption: present in TCGA CNV data (Supplementary Fig. 24, Supplementary Table 12 and Supplementary Data **6**)  Supplementary Data 6
Genes (16): ZNF597, DLK1, BCR, PLIN1, ZDBF2, PEG10, PTX3, MEST, HM13, PEG3, PLAGL1, IGF2, SNRPN, GNAS, ZNF331, NAP1L5
